Gene lists read by software from the paper's tables and supplementary files (Rummagene). Names were converted to human gene symbols, whatever the organism studied; row order is not kept.

Genes (17): CCL18, CHI3L1, MUC5B, SFTPD, CXCL13, TLR3, SH3BP2, CD28, SFTPB, EGFR, OSM, NPPB, MMP7, VEGFA, MMP1, TERT, ICAM1
Column: ERR-0021-2019.nxml--Unnamed_0

Paper: PMC9488691
